Paper: PMC9730536
Gene lists read by software from the paper's tables and supplementary files (Rummagene). Names were converted to human gene symbols, whatever the organism studied; row order is not kept.

Column: fgene-13-961848.pdf-1-Unnamed_0
Genes (9): ACVRL1, CAV1, ENG, KCNK3, SOX17, BMPR2, GDF2, TBX4, SMAD9
